Gene lists read by software from the paper's tables and supplementary files (Rummagene). Names were converted to human gene symbols, whatever the organism studied; row order is not kept.

Genes (5): EXOSC1, C3, C2, EXOSC9, EXOSC6
Column: cancers-11-01753.nxml--Patient
Caption: signaling pathways the most represented terms were related to regulation of cell cycle processes (**Table 2**)  Pathway enrichment analysis of mutations in patients with changed mutational profile between pre- and post-NAC samplesp5C2C3p10p11p12p13p16p18

Paper: PMC6895966
